Paper: PMC10781781
Gene lists read by software from the paper's tables and supplementary files (Rummagene). Names were converted to human gene symbols, whatever the organism studied; row order is not kept.

Column: 41598_2023_50787_MOESM5_ESM.xls-Sheet1-Supplementary_Table_2_The_sequences_of_primers_used_in_real-time_PCR
Caption: as the internal loading control, and the relative expression levels were computed using the **2**  Supplementary Table 2
Genes (6): BTG2, DDIT4, GAPDH, PTTG1, SLA, TUBA4A
